Paper: PMC12020095 (part 2 of 4)
Source: Rummagene, which extracts columns of genes from supplementary tables. Genes are given as human symbols even where the study used another organism, and not in the table's order.

Column: 12931_2025_3238_MOESM1_ESM.xlsx-Supplementary_Data_3-Unnamed_4
Genes (1205): MTMR6, DNTTIP2, CNEP1R1, ABHD13, LY9, TXNL1, ZIK1, TERF1, ADPRM, SCIN, ROCK1, TUBB2A, KAT2B, UBASH3A, HNRNPDL, SREK1, IFT20, ARFGEF2, TUSC3, PABIR1, NCOR1, PTP4A1, PHLDB2, LGALS3, SMN1, F11R, CADPS, FCGR2B, UBFD1, NPTX1, PLA2G7, TMEM176B, VEZT, ZNF638, NDUFA5, ARHGAP29, PDE6B, ST8SIA1, ZNF711, VEGFD, BCLAF3, MGARP, GZMK, TSPAN10, SPOPL, ZNF658, SRPX2, DRC8, MPHOSPH6, GLI2, CARMIL2, SPTLC3, TMA16, GMNN, ACTC1, PSG9, ACTR3, GPR18, MS4A4E, ALOX15B, ABCA8, NAV3, EAF1, BUB3, AMY2B, CLSTN2, PATE2, DLG2, AP1AR, RAB33A, ZBTB8A, HERC4, CYP1B1, POTEE, PPP3CA, PTMA, FANCI, PTGER1, GGT5, PVRIG, CD8A, LIN7C, HEATR5A, EDEM3, ANKRD27, LRRC40, CAPZA1, EIF1AD, RANBP2, ID4, PPP4R2, CFAP36, RFK, ARL6, THUMPD1, HPGDS, GIPC2, FZD6, CACNA1I, HNRNPH2, CHD1, CORIN, TIMP4, MPV17L2, LIMS1, HAUS2, NUP54, HNRNPC, SLITRK2, CD5, SLA2, EYA3, BMP8B, PSIP1, AIMP1, UPK3BL1, TMEM177, GREB1, TIMM8B, SPOCK1, PRPF18, LOX, ADH4, PLA1A, TBC1D9, USP8, SEC24D, MRPL47, BCAT1, KAZALD1, KLHL2, CILP, QRSL1, NKAP, AKAP1, VSIG1, ZNF23, STEAP1B, DYNLT3, CYP51A1, ETAA1, EIF1AX, KLF3, SEPTIN1, SPIN4, LAMB1, ZNF74, FBXL8, LIPA, USP49, EPG5, TMC8, PCBP3, ACSL1, CHI3L2, HSPA1A, EMB, GNB3, SELENOP, ANXA4, HDGFL3, BLNK, GAS2, FLI1, NCOA1, GPBP1L1, DMXL1, CLTRN, ALPK2, POSTN, SLC22A15, OTUD1, ZNF507, POP1, HNRNPH1, PURA, GATA6, TMEM128, MBD4, C5orf46, HDAC4, LARP4, H2AJ, NINL, MNAT1, GTF2H2, SLC12A2, CCNH, KATNBL1, AGTPBP1, SUMO1, RHOB, TCEA1, JSRP1, TMEM67, ZNF510, CLMP, EGFL6, ZC3H7A, EIF4E, CEMIP, SYNGR1, PODN, APOBEC3A, FAM174A, HSD11B1, IRF4, NAA50, MOSPD1, EHD2, NTN4, IER5L, MPZL1, PUSL1, RPL29, PDE3B, NBEA, MYO16, ECHDC1, MYADM, FCRLA, TSPAN2, EXOG, POLK, LIFR, KIZ, EIF2AK4, ATF2, DOK3, ASB16, SLC27A5, TMCC1, ITM2A, VPS26A, TSEN15, PRPH, ARF6, SEMA5A, HERPUD2, IFT74, RSPO1, FBN3, RUMY4, CD79A, BTG3, SACS, CHN2, ITGB6, PUS7L, SPINT3, ANKRD55, HSD17B7, TAPT1, RBM7, TMEM37, SACM1L, IL1RAPL1, PDCD2L, HCCS, CALHM6, ABCD1, SOX7, SH3YL1, TIA1, HAT1, VPS37A, NF1, HSPE1, HSPA13, HECA, TUBE1, MOB1B, KLF15, RPN2, BDH2, PDIA6, KBTBD7, ZNF786, CEP126, FRK, TM4SF19, TMEM267, CCDC82, ARHGAP18, ARFGEF1, CD320, CSMD2, EAF2, ABAT, TEDC1, CAMK2A, KDM4C, SNX14, PCDHB9, RPP25, ZNG1A, STEAP2, SPATA13, E2F1, KLHL6, KPNA2, DNAJC10, SEPTIN7, SEPTIN11, NOL8, SUGCT, CD24, TOGARAM1, CLOCK, BHLHE22, TAF1D, C1D, NPAS2, ADRA1B, DNASE2B, FDCSP, DENND4A, ATP2B1, ATP13A4, STX7, TUBA3D, ROBO1, ANXA3, BZW1, ZNF860, FAM8A1, LCNL1, MBLAC2, KIFBP, USP30, GABARAPL2, CHMP4C, TMEM117, DHFR, RHBDL2, ZNF610, CYP3A5, COPS2, GNAI1, GRM8, RAD21, TLR3, SLC5A8, CSPG5, HOXB7, CST1, HES2, APPL1, NUS1, AEBP1, RASGRF1, EPHB6, PALB2, ZFP36L1, THBS2, HMGB1, CCNJ, ATXN1, NSG1, ZNF85, FAM241A, PAPSS1, ACE2, SLC4A4, SNX10, METTL16, SBDS, MAOB, NDUFB9, SLC26A2, IL1RAP, FAM229B, CIT, FDPS, UBE2H, PNOC, HLA-DQA2, CAPN11, BTLA, ETS1, C6orf120, MRAP, ZNF486, ZBTB2, SLC2A14, LUC7L3, MAGI2, FRY, NUP210, MEOX2, HOXC8, ROR2, RERGL, PAK1IP1, SCRN3, SNAP25, MSANTD2, LMOD3, BOD1L1, ZFP37, DAPL1, HEXA, TASL, RNF214, RASD2, HTR2B, DNAJC3, MICU3, KRT4, GKAP1, NMUR2, DNAJB4, CD47, DCTN4, ZNF681, MED21, CD209, AKAP12, VPS50, HACD4, TRMT10C, OMA1, USP6, F3, R3HDM1, SRSF3, CCZ1B, PYHIN1, BBIP1, DCSTAMP, MDN1, NNT, MFSD11, BMF, NEURL3, UGP2, RPL14, BTRC, DNAJC1, ADGRG5, DLG1, TENM3, BAG2, ATP11B, TAB2, B4GALT6, PIK3C3, TSPAN12, CD96, RPL23, MAP4K1, DYNC1LI1, DAPP1, AIFM2, UBLCP1, MYH3, SNRPE, DPP4, DTL, CARNS1, TEX14, LGI3, ZNF738, SNX7, GIMAP7, RRP1B, PIK3AP1, PPP1R12A, PTN, PABPC3, MTF2, HS3ST2, CD3D, CAMK1G, OTC, MCTS1, SCRG1, COMP, UTP23, CCAR1, PTX3, CPOX, SERPINI1, CD79B, ANKRD22, ZNF735, GFRA1, ZFP30, ZNF561, NCAM2, NTNG1, KCNS3, CKAP2, ARHGAP12, MTRES1, SLC5A3, UBASH3B, PEX3, GTF2H1, DUSP6, RECQL, CLDN10, ADI1, SP3, TSLIG3A, UFM1, TMEM47, HPS3, ZNF350, ASB13, PCDHB15, INTS13, LAPTM4A, CLSTN3, HRC, SRPK2, TANK, CDC5L, RPRML, ARL13B, TLN2, MRPL19, NADK2, VSNL1, SOSTDC1, BLVRB, EPHB1, PNPLA8, FBLN7, CCL19, MLF1, ERP44, KIF27, MSL2, CA13, ICOS, SLC29A3, TMEM65, MPHOSPH9, MSH2, CEP57, C9orf152, CENPC, MARVELD2, SV2B, PCYOX1L, MINPP1, AMPD1, DPYS, RAB33B, AMN1, RHEX, ZNF430, HLA-G, ZNF703, ORM1, HP, RBBP6, SELL, ANKRD30B, MPLKIP, AKAP19, ZNF605, RIDA, KIAA1586, POLR2K, SNAI2, NT5DC1, S100A3, CCN5, NOP56, FEM1B, ZNF226, TPRKB, NDUFS2, PLA2G2D, DCPH1, MSC, CD164, CMPK1, MRPL48, SPAST, RPS28, ZNF716, FAM199X, MYO3B, TDRD1, GPD2, PCP4, SCN3B, TMEM268, NUDCD1, NAP1L1, TLL1, MSTO1, AKAP10, KCTD12, XAGE1A, AMY1C, ZNF608, MUC21, GOLGA6L7, ZNF181, SLC71A1, LPCAT2, NRCAM, MRAS, CREBL2, HSD17B14, DACH1, ATF7IP2, PM20D2, NUDT12, ASIP, RAD54B, FOLR2, SELENOT, ZDHHC11B, TRAF3IP3, MOXD1, MAP9, SAMD4A, U2AF1, METTL2B, SUMO2, SLC16A14, FCRL2, FCN3, GATA3, SPAG4, MTTP, ART4, YY1, PI4K2B, CDC37L1, PTGIS, SMPDL3A, C1S, UTP3, CNTN6, TTC33, SFPQ, EED, HYAL3, POT1, EOMES, CIART, BCHE, BCAS2, SMURF2, OSBPL11, GRAMD1C, CNTLN, CXCL12, WSB2, SUCO, ZNRF2, TPP2, POLR2J2, PHF3, LSM5, DENND6A, ARL6IP1, DPP6, RHOBTB1, AS3MT, NAA25, BLTP3A, SNAP23, GBP3, ZNF215, ARHGAP22, PTGES3, EAPP, RFX2, SMAD5, KMO, LGI2, MATN2, GREM1, YTHDC1, ATP6V1E2, TUBA4A, NEDD9, MAP7D3, SENP6, KIAA0408, BBOF1, EIF3A, BLM, ELANE, PIGX, CENPW, DCAF13, CARD6, MCHR2, CBLN4, CWC22, STAB2, HS2ST1, ATG2B, SPP1, HOXB4, ESPNL, ARL5B, RAB14, TTC7B, AQP11, CPPED1, NUDT15, TNFRSF17, MED13L, TMIGD3, APOE, SLC39A10, GADD45GIP1, ADAM10, TXNDC9, DOCK3, KCTD7, SEPTIN3, CD3G, ALDH1A2, ANKRD36C, TMEM266, DEK, RNF41, TRABD2A, FAM53A, AGR3, LYSMD3, YIPF5, NLK, HOMER1, NKX3-1, DNAAF4, COMMD8, GET1, RANBP9, CLTC, ANKHD1-EIF4EBP3, GAB3, ZNF551, BLZF1, COLGALT2, NUCB2, MMP19, GOLGA8A, SMARCA5, NUDT21, RNASEH2B, STX17, FRZB, FBXL3, NXNL1, EIF3C, CHMP7, ACAD8, DNAJC25-GNG10, SAMD3, ANKRD44, PYROXD1, BAGE3, ACAP1, CENPQ, GALNT1, SLC46A3, BEAN1, ELOVL5, ZNF420, PFDN4, ZFP1, REM2, RBBP4, CAST, SH3PXD2B, MORC4, AKAP9, BIRC7, TMEM130, GPR65, SMIM12, TMEM107, HMGN3, CLDN3, EPS8, UQCRH, CCDC102B, TMEM86A, TMEM74B, ARRDC5, HNRNPLL, MAPK9, CREB5, PNRC2, HIKESHI, PMS1, VAPA, MCMDC2, SULF1, LCAT, SLAMF1, UNC5A, COL14A1, AP1S3, GCLC, MIGA1, YAP1, GGTLC2, FAT3, C2orf69, ZNF101, CHIT1, MCFD2, ZNF679, DTX1, EDN1, NDUFAF4, SCN4B, ZNF77, UBE4A, PARP15, GFI1, SLC2A5, PIK3CA, ZNF302, PPIB, KLF5, ZNF521, MTMR12, PPP1R15B, FLRT3, TEAD3, SUSD3, KLHL7, PEG10, PRKCI, WDR44, TSN, ATP1B2, ZBTB44, DMC1, VAPB, IKBKB, DDHD1, NXT2, CCDC91, PSMC6, PCDHB16, KDM3A, NHLRC2, CXCR5, MEX3C, DNAJC2, PLCL1, IGLL1, ITGA6, RBMXL1, FBXO30, PRSS53, CMKLR1, HMCN1, ELOVL7, EPB41L2, AK6, FAP, MYBL1, POU2AF1, ESRRG, CHML, C3orf18, CLIC4, MBNL2, ADAMDEC1, RAMP1, SLC5A1, CASP6, TRIM63, VNN1, SINHCAF, REL, RRN3, TLR1, MAGT1, CHCHD6, FGF12, XRCC4, ESM1, ATF1, CNGB1, RASGEF1B, ESCO1, RAP1B, SLC1A3, PLEKHA3, C6orf62, PDP1, AARD, DHRS9, SAV1, DSEL, LOXL3, HLA-DOB, TDP2, FAHD2A, ATMIN, ABCA10, AMDHD1, RSPO3, FCMR, TOPORS, CXCL13, ROBO2, SMIM8, RABGEF1, EMC8, GGH, SGMS2, NID2, YTHDC2, ZNF611, HNRNPCL3, SSTR2, CLEC5A, SAMSN1, UBA2, PRPF39, PGBD5, NEK6, PTGDR, CYB561A3, SAR1A, CXorf65, ZNF79, PMAIP1, ANP32A, TATDN1, FCHO2, ARFGEF3, TRAPPC6B, SMARCA1, GLRB, RABL2A, ZNF124, WASHC4, HIVEP2, RNASEH2C, NME7, TRIM2, BLK, LY75, ZNF140, CCNG1, TSHZ2, RSRP1, NPNT, INTS8, TARS3, DCTN6, SMC3, TLCD1, HEXD, TMEM106A, CKMT2, UCHL1, MRTFB, TUBD1, SOS1, HNRNPH3, TRAM1L1, CTAGE6, ZNF43, ZNF75A, IKBKE, IRAK4, TMEM106B, IER3IP1, SLC25A33, MMACHC, SHISA2, DDX59, TNFRSF13B, RRM2B, GSTM4, ALPP, CD302, PSAT1, CR2, PLA2G4A, CARD16, ACTA1, FAM20C, PTGS2, SCARA3, SLC25A32, RPL7, BCL2A1, PSG3, TARP, SLC30A5, TSNAX, GNG10, ZNF143, IL16, PPP1CB, MYO10, MRPL3, DYRK3, CD1B, PCDH20, FNDC1, FAM133B, KLHL21, MRPL15, FAM76A, PTPN2, UBE2L3, ZNF223, GALNT3, THEM4, PRKRA, CD19, RANGRF, ZNF597, ERGIC2, PPIG, NUBPL, UAP1, RELL1, TYRP1, SMAD7, RTKN2, YWHAG, TFPI2, MFSD2A, ZNF600, SLC45A3, MAK, UQCRHL, CD46, SLAMF6, ALDH5A1, CTR9, HNRNPCL2, DUSP11, PLEKHA5, SMDT1, SMC1A, FAM47E, STRIP2, CFH, LIG4, RNPC3, RAB6A, CINP, IDI1, SMOC2, ZBTB11, AMY1A, RAX2, GJA1, MPHOSPH10, SERPIND1, CD27, IRAG1, DYNAP, PLA2G12A, KRT222, CTSK, FGG, S100A1, SEMA3C, METTL4, PGCKA1, CA11, P2RY8, FKBP10, ALDH18A1, BCL11B, TAS2R10, POTEM, SNX24, SEC24A, CAT, GIMAP2, IRX6, RANBP6, HAUS6, TPPP3, NPL, TPCN1, DPH7, SEMA4D, PTGR2, NUDCD2, CYRIB, IBTK, GNA13, FCGR3A, RPEL1, MYO7A, LSM6, GATM, CPZ, SRSF11, EPCAM, ECT2, MMP9, CDC42EP3, USP25, ARHGAP42, CDCA7, CTSO, ZC3H6, CD40LG, NXPH3, PLAGL1, TMT1A, GIMAP1, ZNF728, PARP16, GZMM, ORM2, PPP1R9A, SDK2, MET, DUSP26, ZNF222, FERMT1, STIMATE, CLK1, COL10A1, KCNK1, P2RY14, AKNAD1, DDX20, FNDC3A, ANK3, CPNE5, GEMIN5, FAM162A, ZNF814, CHRM3, EDNRB, POLI, UBA6, MMRN2, CHRDL2, CNTNAP2, SYAP1, KRT27, EMILIN1, TRMT6, AZIN1, VRK2, NCR3, BNIP3L, MINDY2, EGLN3, C18orf32, ODR4, PACRGL, LRRC59, UEVLD, TLR10, ZNF675, HMSD, B3GNT5, COL21A1, MMP11, COL4A4, PERP, PTGDS, ATRX, SCAMP5, YES1, SENP8, SLITRK6, CRH, VPREB3, SMNDC1, NR4A2, ZC3H11A, LYPLA1, HAS1, CHRNA1, CEP57L1, RAPH1, RABGAP1L, TAF4B, LEP, TMEM263, TXNDC5, SERPINE2, SOX21, CREM, SIRT4, GJB2, EXOC8, SVEP1, CAAP1, PGBD3, ZNF281, FCRLB, MAP10

Column: 12931_2025_3238_MOESM1_ESM.xlsx-Supplementary_Data_4-Supplemental_Data_4_List_of_intersection_genes_between_significantly_associated_modules_and_DEGs
Genes (295): TTYH1, ZNF205, P2RX5, SHISA7, SCN1B, FBLN2, MAGEL2, C3, SYT4, CACNA1I, C1R, OAF, DGAT2, SPCS3, NPTX2, KRTAP1-3, MEOX1, STK32B, CCL24, DPEP1, FBLN1, ABCG4, LCE1A, DEPTOR, AMPD2, CD27, NFE2, LGALS12, SMOC1, ITGBL1, TNFRSF13C, FHL2, TIMP1, SULF2, COL14A1, ALPK2, RGMA, RAB3IL1, GABRG2, SPSB4, ADGRG3, CMTM2, MXRA8, PAX4, WFDC3, PLA2G2A, SLC2A5, CLMB, MUC2, IGF1, TNFRSF18, RET, SLC38A11, FCRL5, FAM131C, NLRP7, CYTL1, RHBDL1, GAS7, ZNF385D, LFNG, STARD5, MT3, SLC1A4, ACBD4, CD4, FBLIM1, PLTP, PODN, CREB3L1, MNDA, RBP7, CXCR5, FKBP11, CLIP3, IGDCC4, RGS18, CPXM1, OR10H2, ASGR2, C5orf58, CCR3, ALDH1A2, CILP, CCL19, PAPLN, NGFR, TNFRSF13B, MFAP2, BLK, SFRP1, KLHL14, CLEC4G, S100A8, AEBP1, TNFRSF10C, ADRA2A, HLA-DOB, CTRB2, SCRG1, BHMT2, VIPR2, JCHAIN, BHLHE22, COPZ2, FCN1, FRZB, NLGN1, ESR2, UBE2QL1, MAGEB2, PCSK1, GSC, CCDC177, SRPX2, GREM1, KRTAP2-4, TNFRSF17, CD19, COLEC11, PDGFD, ITIH1, DCLK1, FCRLA, GLT1D1, VNN2, RBP5, S100A12, BNC1, HRC, ZNF215, SYNGR3, APOD, FMO1, GPR32, TMEM151A, SV2B, NRXN2, COL10A1, SFRP2, CPNE5, CNR2, EGFLAM, RASGRF2, C21orf58, CDH22, NGF, ADH4, IGLL1, DLG2, PDK1, ELOVL4, LOX, STAB2, CTHRC1, ZNF843, PIM2, KDELR3, CXCL13, TSPEAR, TMEM229A, BFSP2, ITGA11, ADAM8, CHST13, DOCK3, LRFN5, ACTN3, IL23A, SPIB, TMEM156, SNAI2, POU2AF1, NXPE4, ROR2, KRT85, BPIFB2, IRF4, AIRE, SMOC2, MEI1, OSR2, PROK2, CDA, ALG1, RGL4, SRRM3, GCA, SPNS3, GALNT9, PFKL, MZB1, C12orf42, CD79A, ISLR2, MMP11, TSHZ2, SUGCT, MEX3D, OXT, CHRDL2, TREML2, FAM178B, OR2H1, SMR3A, CPXM2, TUBB3, SPON1, RCN3, ALDH1A3, C1S, FCMR, SERPINF1, OR11A1, VWCE, RUNX2, COCH, PAMR1, NYX, LRRN2, GLIS1, CCDC80, COMP, RIPOR2, KCTD4, TUBA3D, TGFB3, MMP25, GPR78, GPX8, ASTN1, PNOC, PTGIS, DOK5, WNT10A, CEACAM20, NIBAN3, STEAP1, KCNH8, ZBP1, GDF6, WNT10B, SULF1, SYNGR4, SCG2, AMPD1, PODNL1, EAF2, KCND2, PDE1A, MMP23B, TUBB4A, MMP17, CTSK, MPO, SPINK2, SLC2A4, MOXD1, CEMIP, CALB2, PLB1, BEND6, C7, CFAP107, ACTL6B, PCOLCE, JSRP1, SPAG4, GREB1, TMEM154, GXYLT2, FAM43B, WT1, FDCSP, CCR7, SCAMP5, LCE1C, FCRL2, EMX1, KCND1, PCSK1N, FFAR2, ZNF469, ANGPT2, SYNGR1, NKAIN2, ITLN1, RARRES1, AIM2, CD79B, DCX, EVX1, SERPINE2, CEACAM8, S100A9

Column: 12931_2025_3238_MOESM1_ESM.xlsx-Supplementary_Data_4-Unnamed_2
Genes (594): TNNC1, TEK, EVA1A, HIP1, NINJ2, ENTREP1, RSAD2, CTNND2, ASB9, VSIG10, GBP4, RASL10B, ANOS1, ROBO4, OBSCN, GIMAP8, CRMP1, RALA, COL4A3, YIF1B, KCNN2, COL13A1, LIFR, ADCY8, SSTR1, PRDM16, FXYD4, S1PR5, LRP4, PDE8B, THSD1, ANO4, PPARGC1A, ARHGEF26, GRK5, PLXNA2, ANGPTL7, CGNL1, CDH13, TMSB15A, BCHE, COLEC10, ZNF608, PCDHAC2, MAL2, HIF3A, AFF3, ASPG, ESYT3, DMRT2, AHNAK, SLC6A4, GBA3, ADGRB3, RAMP3, AQP1, SERTM1, KANK3, GUCA2A, BCL6B, ADRB2, TRPC3, CSNK2A1, HOPX, DCLRE1B, GNG11, KIF12, ANXA3, KRT72, GPER1, NKX2-1, GALNT14, C10orf67, ENTREP2, TCEAL2, EFCC1, FLT4, GALNT18, CCBE1, LDB2, ST6GALNAC5, ANXA8L1, ROR1, SLC60A1, SPRYD7, CDH6, OLFML2A, MBOAT2, ITLN2, KIF26A, ICAM2, VSNL1, SH3GL2, DCC, COL11A2, SLC27A6, EDN1, PCDHGA12, HS3ST5, TTLL7, CACNA2D3, VEGFA, TBX3, S100A3, TNN, HSPA12B, DGKH, IRS1, PLEKHH2, ODAM, RGS9BP, SH2D4A, CACNG4, NKPD1, WSCD1, BFSP1, PPP1R9A, TENM2, RXRG, PDZD2, FAXDC2, RAB3IP, DNAH17, C1orf210, PTPN5, SH2D1B, ADGRG6, SEMA3B, GPR39, LRATD1, NSG2, SLIT2, SPRED2, ARHGEF35, SLC5A1, DUOX1, ADAMTS13, AFF2, AJAP1, MARVELD2, TOX2, PRSS35, HRCT1, PAPSS2, BAALC, ROBO2, NOS2, MTURN, SLC6A13, FGFR2, IYD, LRRTM4, HPCAL1, C1orf116, PCDH12, PITPNM2, PCDHB9, VIPR1, TGFBR3, WNT7A, PDGFB, LAMC2, NR0B2, ENPP1, GRIA1, TMEM125, PGC, NKD1, CCNB3, DAPK2, SEC14L4, CAV2, KCTD3, SCEL, VSIG2, TNXB, TMEM139, ARFGEF3, NR1H4, ITGA3, ADRA1A, MPP3, ATP6V1B1, ESM1, MYL1, DPP6, TSPAN2, ACKR4, SULT2B1, BEX1, BMP6, TBX4, SUSD2, SHANK2, SLC51B, TCAP, SLCO2A1, DKK2, F2R, C20orf202, ERBB3, FREM3, SLFNL1, PRKG1, ARHGEF10, NCALD, C19orf33, RETREG1, ADGRL2, DACH1, SYCP3, TXK, LRRN3, WNT3A, CHRM3, TMEM26, P2RY1, LRCOL1, FGFBP2, ZNF454, ITM2A, ANKS1A, ARHGEF25, CAV1, EHD3, LEPR, LGALS4, ADARB2, EMCN, ADIRF, TNFSF10, CHRM2, OCLN, CALHM5, PTPRB, CTTNBP2NL, KIAA0408, NTF4, HYAL1, ZNF135, IL7R, B3GALNT1, TAS1R1, FRY, GPRC5A, CT45A5, TIE1, GUCY1A2, HAPLN1, BST2, EMP2, CALCR, SLC5A4, NPR3, CLIC5, PRDM5, FAM167A, LAMC3, BNIPL, MEIS1, CD300LG, GPR158, EXOC3L1, ZNF366, SLC25A18, MYOZ3, AFAP1L2, PLLP, RAMP2, KRT19, SCD5, CCDC116, CA5B, SGCG, PRPSAP1, LIPH, CCK, PGM1, KCNA4, LIMCH1, PPFIBP1, RIPK4, NOTCH4, SH2D4B, MATN3, GAB1, IRX2, C1orf198, NOSTRIN, PARD6B, ZNF682, SULT1A2, RS1, SFTA2, XKR6, TTN, STARD13, NXF3, SELENBP1, COX4I2, GPIHBP1, GDPD3, TSPAN12, IGFALS, SMAD7, ADAMTSL3, NDRG4, HTR3C, DENND2A, KCNMB4, FZD5, RAPGEF5, IFIT1, PFKFB2, RBP2, GIMAP6, PECAM1, NXPH3, RHOBTB2, FOLR1, ZBED2, ACVRL1, DOCK9, CCDC68, GAL3ST1, MASP1, EFNB2, RAB17, ARRDC2, HOXB5, SBSPON, CASP12, CIB4, HSD17B6, KCNK3, CDH16, RIMKLA, TSPAN18, EDNRB, AVPR2, JCAD, SYCP2L, RGS9, BSPRY, AJUBA, AMOTL1, CYP4B1, ZNF365, OTULINL, SGSM1, PNMT, PRR15L, DENND3, ALS2CL, MARVELD3, LAMA3, UNC13B, TMPRSS2, ARAP3, ZSCAN31, MNMIP1, MIA2, CCDC85A, GKN2, FOXF1, LIM2, PCDH10, NEDD4L, PRICKLE2, FZD4, BEX5, KDR, AGER, DACH2, PLS1, BDNF, CUL3, NRCAM, MAB21L4, ANGPTL1, PCDHGB1, SPMIP11, CACNA1D, PCYOX1, PRPH, DISP1, PRX, TENT5B, ANKRD29, LRRC19, RADIL, DLL4, LNX2, LMCD1, SLC5A9, ASPN, PTN, HPGD, CST6, CYP3A7, IFI27, ZNRF3, GIMAP7, ETV5, STARD9, PRKCE, PLAG1, TSPAN13, CDH10, CT45A1, PPFIA4, ARHGEF4, ESRP2, ANO1, SIRT5, TUFT1, GPM6A, AFDN, FGF12, ASMT, SEMA6D, EEPD1, TMEM44, EDA, EFNB1, MGAT5B, WWC1, FHDC1, RTKN2, IFT57, AR, ERG, LRRC31, MYZAP, CHST1, TIMP3, LRRC36, VGLL1, PKDCC, SLAIN1, CAVIN1, GYPE, ZFYVE9, TMEM35A, SULT1C4, LRRN4, C1QTNF5, STXBP6, APOL3, BMPER, TMEM74B, RNF144B, SLC44A3, SH3GL3, SEMA6A, SLC1A1, SLC16A5, NCKAP5, EML1, EGFL7, MDGA1, CATSPERT, PHACTR3, PRLR, SCN2B, DIPK1B, ZNF585A, KANK4, SLITRK2, SEMA3E, NOS1AP, PHEX, EPN2, TRNP1, MYRF, FOXD4, ATP13A4, GRM8, C1orf115, ZDHHC14, TMEM178A, ENDOV, AGTR1, KRT4, FKBP1B, EFNA1, FRMD3, BAIAP2, PDE6A, CCM2L, BTBD3, ESRP1, CYP2B6, ADD2, PCDHGB2, PDE1C, PCDHGA3, S1PR1, CAV3, CAVIN2, SHANK3, FAM162B, CAMK2A, CD36, MECOM, DOK7, EPB41L2, SEMA3G, GRAMD2A, SYNPO2L, NPNT, CRIP2, OTUD1, DOK6, CDH4, RASIP1, CELF4, COL12A1, CLEC14A, TJP2, TBX2, PALMD, PLA2G1B, YPEL1, HEY1, FAM124B, FAM174B, CLEC3B, FOLR3, CYP3A5, RRAS, ELN, LGR5, CA4, TMEM100, KHDRBS2, FZD1, CDH19, FOXA2, LMTK1, KCNK17, MISP, PDK4, BRINP1, TACSTD2, RANBP17, EPS8L2, GRHL2, RXFP1, DHRS2, PPL, GPC5, BTNL9, SCNN1B, GPM6B, SOSTDC1, SIM2, CD55, KIAA1217, CACNA2D2, STARD8, ST6GALNAC3, LRRC3B, ZNF536, AFAP1L1, GNAZ, HIGD1B, WFS1, SHROOM2, P3H2, VEPH1, FOXF2, TAL1, CCDC42, QRICH2, GALNT5, ZNF599, EPB41L5, CDO1, LYPD6, SPNS2, KL, FZD8, ABHD6, SCN4B, RAPGEF4, NPR1, ATOH8, TGFB2, PLCE1, AQP4, EPAS1, CTNNBIP1, CPAMD8

Column: 12931_2025_3238_MOESM1_ESM.xlsx-Supplementary_Data_4-Unnamed_3
Genes (86): HP, HEXA, RPP25, ANKRD22, MAP10, RPL29, CARD6, ZFP37, FEM1B, HTR2B, MTMR12, AQP11, PTGER1, AEBP1, GLRB, MPZL1, SELL, CHRDL2, CXCL12, CEMIP, RHEX, STEAP2, SMIM8, SH3PXD2B, POP1, ELANE, ORM1, CLSTN2, XAGE1A, CTSK, UBFD1, TXNDC5, ATP6V1E2, SPP1, FCGR2B, TMEM176B, CHN2, UNC5A, PLA1A, TMEM130, SLC22A15, GEMIN5, CLEC5A, GATM, ZNF350, CNTNAP2, ESPNL, SPTLC3, ZNF77, PDE6B, OTC, CLTRN, TMEM117, HSD11B1, DUSP26, USP30, CD8A, TIMP4, FCRLB, SPOCK1, SLC45A3, TMEM37, SERPIND1, CCN5, IRAK4, HPS3, PCBP3, CD209, PGBD3, STIMATE, ZNF597, MMACHC, FGG, TARP, CORIN, CMKLR1, PTGDS, VEGFD, EPHB1, NXPH3, BCAT1, SNAP25, ORM2, DNAJC3, ALDH1A2, CINP

Column: 12931_2025_3238_MOESM1_ESM.xlsx-Supplementary_Data_4-Unnamed_4
Genes (175): CHCHD6, EMC8, ICOS, BTRC, TMEM268, DAPL1, SCAMP5, MFSD2A, PALB2, TARS3, TRIM63, CLSTN3, ZNF79, GATA3, UBE2L3, DOCK3, AIFM2, DPYS, TSPAN10, MPV17L2, CAPN11, FERMT1, NEK6, KRT222, COMP, RAMP1, EPHB6, STAB2, CYB561A3, APOE, ZNF605, EYA3, IRX6, GAB3, THEM4, SCIN, TRABD2A, ZNF74, CARNS1, RNF41, HSD17B14, QRSL1, CHMP7, NF1, SEMA4D, CIART, RSPO1, S100A1, RNF214, ADPRM, KRT27, ADGRG5, CSPG5, SRPX2, SOS1, ALDH18A1, HOXB7, TMEM86A, FBLN7, RNASEH2C, CA11, MMP11, GSTM4, MPHOSPH9, ATP1B2, ASIP, CD320, HYAL3, GNB3, GJB2, PUS7L, NHLRC2, FBXL8, ZNF507, MAP4K1, ALPK2, FCRL2, UCHL1, BMF, SMC1A, CACNA1I, CAMK2A, STX17, IKBKE, CDCA7, BEAN1, METTL4, ZIK1, SDK2, PDCD2L, KMO, DLG2, HOXC8, TMEM177, TSHZ2, PGBD5, METTL16, LOXL3, AKAP10, LCNL1, ASB16, NPTX1, ACE2, GGT5, REM2, TENM3, KLHL21, NMUR2, ASB13, NSG1, SYNGR1, GREB1, GAS2, DPH7, PTGDR, TMC8, LPCAT2, CHI3L2, MYO7A, HLA-DOB, HRC, RAD54B, CADPS, AKAP19, ART4, PARP16, SPAG4, RAB33A, SCN3B, CSMD2, SIRT4, ABCD1, FKBP10, SAMD4A, SUGCT, MDN1, CPNE5, SLC5A3, SEPTIN1, ANKHD1-EIF4EBP3, SV2B, PUSL1, SMDT1, CXorf65, TMEM266, PCP4, HS3ST2, COLGALT2, KDM4C, KLF15, HOXB4, CD1B, FAM20C, C3orf18, EOMES, ADRA1B, SLC27A5, CNTLN, BLM, ARRDC5, TLN2, CKMT2, TLCD1, CCL19, NCR3, MRAS, PRSS53, MRAP, SLA2, ZNF814, TTC7B, IL16, AMDHD1, EPG5, ATF7IP2

Column: 12931_2025_3238_MOESM1_ESM.xlsx-Supplementary_Data_5-Supplemental_Data_5_Feature_genes_selected_by_LASSO_in_GSE47460_and_GSE76925
Genes (21): SCN1B, HRC, ROR1, ADAMTS13, BHLHE22, ZBED2, TSPEAR, GPR39, ISLR2, MFAP2, GALNT14, CDH16, NFE2, ZFYVE9, DACH2, SYNGR1, FCN1, ANGPTL1, SLC16A5, FREM3, EEPD1

Column: 12931_2025_3238_MOESM1_ESM.xlsx-Supplementary_Data_5-Unnamed_3
Genes (16): TARP, TIMP4, CCL19, GAS2, TMEM176B, CXCL12, DUSP26, PGBD3, TMEM117, SLC5A3, SV2B, NF1, HTR2B, GEMIN5, VEGFD, FGG

Column: 12931_2025_3238_MOESM1_ESM.xlsx-Supplementary_Data_6-Unnamed_4
Genes (16): TIMP4, FGG, TMEM117, CXCL12, SV2B, DUSP26, SLC5A3, GEMIN5, PGBD3, VEGFD, TARP, CCL19, GAS2, TMEM176B, BHLHE22, NF1

Column: 12931_2025_3238_MOESM1_ESM.xlsx-Supplementary_Data_6-Unnamed_6
Genes (34): DUSP26, VEGFD, ZFYVE9, CXCL12, HRC, GEMIN5, TMEM176B, ANGPTL1, ZBED2, TIMP4, EEPD1, SCN1B, CCL19, FCN1, GPR39, TMEM117, SV2B, NFE2, FREM3, DACH2, SYNGR1, NF1, MFAP2, GAS2, HTR2B, GALNT14, PGBD3, TSPEAR, FGG, BHLHE22, ISLR2, SLC16A5, ROR1, CDH16

Column: 12931_2025_3238_MOESM1_ESM.xlsx-Supplementary_Data_6-Unnamed_8
Genes (32): ROR1, FGG, NF1, ISLR2, TMEM117, EEPD1, VEGFD, FCN1, BHLHE22, ZBED2, SLC5A3, TSPEAR, SV2B, HRC, SCN1B, CXCL12, DUSP26, ZFYVE9, TMEM176B, SLC16A5, HTR2B, CCL19, GEMIN5, PGBD3, GAS2, MFAP2, TARP, DACH2, ANGPTL1, NFE2, TIMP4, SYNGR1

Column: 12931_2025_3238_MOESM1_ESM.xlsx-Supplementary_Data_6-Unnamed_10
Genes (23): ISLR2, ANGPTL1, SLC16A5, TSPEAR, ROR1, GPR39, GAS2, MFAP2, ZFYVE9, DUSP26, EEPD1, NFE2, CDH16, GALNT14, FREM3, FGG, FCN1, VEGFD, ZBED2, HRC, SYNGR1, DACH2, SCN1B

Column: 12931_2025_3238_MOESM1_ESM.xlsx-Supplementary_Data_6-Unnamed_12
Genes (18): TMEM117, GEMIN5, NF1, VEGFD, FGG, DUSP26, ANGPTL1, CCL19, TIMP4, TMEM176B, TARP, CXCL12, PGBD3, SLC5A3, BHLHE22, SV2B, HTR2B, GAS2

Column: 12931_2025_3238_MOESM1_ESM.xlsx-Supplementary_Data_6-Unnamed_14
Genes (31): GEMIN5, SV2B, FREM3, SYNGR1, SLC16A5, TSPEAR, HTR2B, ZFYVE9, SCN1B, ROR1, VEGFD, DUSP26, DACH2, GPR39, CDH16, FCN1, ANGPTL1, NFE2, GALNT14, TIMP4, EEPD1, FGG, CXCL12, GAS2, TMEM117, HRC, BHLHE22, ZBED2, ISLR2, TMEM176B, MFAP2

Column: 12931_2025_3238_MOESM1_ESM.xlsx-Supplementary_Data_6-Unnamed_15
Genes (15): CXCL12, GEMIN5, GAS2, TARP, SYNGR1, HTR2B, ANGPTL1, BHLHE22, PGBD3, TMEM117, SLC5A3, TIMP4, NF1, SV2B, FGG

Column: 12931_2025_3238_MOESM1_ESM.xlsx-Supplementary_Data_8-Unnamed_9
Genes (58): CYBB, CXCL17, KRT7, CD79A, PTPRB, PRF1, CD3D, GNG11, VWF, CALD1, LAMP3, CLDN5, SPMIP6, IRF8, ADH1B, ELF3, RAMP2, FBLN1, GPR183, JCHAIN, CYP4B1, ACKR1, MRC1, MS4A1, C4BPA, ABCA3, CPA3, C1QC, CD3E, BGN, KLRD1, GPRC5A, NUSAP1, CIMIP1, DCN, MS4A2, RSPH1, BANK1, MKI67, EDNRB, CSF1R, AIF1, TOP2A, TMEM100, FCN1, RNASE6, PPP1R14A, DERL3, MS4A6A, CD2, GPNMB, FCN3, LUM, MZB1, GZMB, MARCO, TPSAB1, NCOR2

Column: 12931_2025_3238_MOESM1_ESM.xlsx-Supplementary_Data_11-Unnamed_2
Genes (10): TMEM117, GEMIN5, SV2B, TIMP4, BHLHE22, SYNGR1, HTR2B, FGG, GAS2, ANGPTL1

Column: 12931_2025_3238_MOESM1_ESM.xlsx-Supplementary_Data_14-Unnamed_2
Genes (5): SYNGR1, GAS2, GEMIN5, SV2B, TMEM117

Column: 12931_2025_3238_MOESM1_ESM.xlsx-Supplementary_Data_17-Unnamed_4; 12931_2025_3238_MOESM1_ESM.xlsx-Supplementary_Data_17-Unnamed_6
Genes (7): GAS2, TIMP4, SYNGR1, FGG, SV2B, HTR2B, ANGPTL1
